Paper: PMC12494647 (part 3 of 8)
Source: Rummagene, which extracts columns of genes from supplementary tables. Genes are given as human symbols even where the study used another organism, and not in the table's order.

Column: 10519_2025_10233_MOESM1_ESM.xlsx-S8_maternal_effects_pw-Unnamed_1
Genes (1687): IRF2 SHMT1 CA3 KLB IL17B ANTXR2 KIRREL2 FASN ALDH1A1 AKR7A2 PCBD1 PCDH10 FAM3D VEGFC ARHGAP45 EPHA10 TRIM3 FBP1 GCA CHST4 HMG20A NRP2 KREMEN1 CD36 FAM20A OXSM GAPDH NT5C3A ENO3 MAN2B2 SERPINA9 PSG3 PDGFRA A4GALT DLL1 CFI SIGLEC5 LYZ FOLH1 C1orf56 TIMP4 NAE1 CKMT1A SLITRK3 PLD3 AIF1L GNPDA1 CHST11 CD46 TALDO1 CEMIP2 RBP1 MANSC1 TNFAIP3 LYN CD109 DOK2 IL17RA LRRTM4 CLSTN1 ALDOC POLM UXS1 PPA1 ST8SIA6 CD14 LILRA3 TXNL4B TSTD1 VIT ADGRF5 POMGNT2 CYB5D2 C1QTNF3 GC ACAT2 GSS CDH17 ECI1 SPARCL1 ADAMTS13 MDH1 CD8A LDHA FGFBP3 PIGR HGF RFESD AHSG NPNT SOD3 SRI CLEC4C RTN4R ESS2 GZMB AFM LIPN SEMA5A FOXO3 PRPSAP2 TGFBR3 HK2 SPARC AMY2B CPZ MTHFSD CEACAM8 SWAP70 HMBS LDHC TEK FBP2 PRSS27 CD68 ASAH2 PSG9 FJX1 CRABP2 PGP B3GLCT CD7 NRXN3 NMT1 NTRK3 F13B NPTXR RAB2A OMD LCP1 COL9A1 GFRA2 FCGR2A GLIPR1 F5 ZFAND1 NPW MYO6 BST1 POR SFRP4 A1BG PEAR1 TNFRSF1B CCL15 EMILIN3 CNRIP1 CSK MPO EGF DHX58 PPCS MUC16 PCOLCE LTF FCN2 CCL7 SERPINB5 RAB21 GLYAT SYK LMAN2L CAPN2 ICAM1 SEMA3C CHKB THBS1 CRIPTO HNRNPAB IGFBP5 PPP1R14A GHR CTRB1 FAM177A1 LRIG1 INSL5 ADSS1 KYNU THSD1 ACVRL1 TXNDC12 ATP1B2 ADGRE2 PSG5 SEMA3E COL2A1 ECH1 SERPINA4 MFNG GSTP1 TINAGL1 UGT1A1 LINGO1 ACADM UBASH3B PDHX MLYCD PTGR1 MYORG PNLIPRP1 MATN2 FLT4 NAGK LRRC32 SMAD1 CACNA2D3 HYAL1 SEPTIN11 ASPH ICAM5 LDLRAP1 PZP UNC5B RBP5 FAM20B WFIKKN2 PRSS57 CA11 CTSD F2 APOA5 EPHB1 F10 PLAAT2 TMEFF1 COLEC10 XCL2 COL28A1 SPINK6 TNFRSF19 NTM CDNF IL10RB VOPP1 VASN CALB2 SYT11 VTA1 ADH4 NAP1L4 BCAM B3GNT8 LAP3 FAM151A CALCOCO2 TMEM190 MTPAP SERPIND1 LRRC15 ULK3 PLAT FAH RNASET2 SLITRK5 SPHK1 APOA4 CRLF1 GPC1 WFIKKN1 INHBC CNDP1 CALCB SPON2 APCS NMRAL1 TAPBPL CXCL16 INHBB ERAP1 HS6ST3 LGR5 PARVA RGMA PPIE ITGA2 PLA2G7 REG3G LBP CD58 ARL4D ARL3 RPE SPINK2 TIMP3 KLC1 PIP4K2A NFU1 NECTIN4 FUT8 HIBCH C1QL1 PROS1 PTEN GP6 CHST12 KLK3 CPLX2 IL18RAP PRKCB BCAN CA10 CYB5A SMOC2 CHRDL2 COL6A1 LPO PNP RARRES1 FABP1 OLFML3 CLSTN2 CRP SEMA6A PLAUR MAPRE2 CCL23 IL20RA MMP1 PPP2R5A FCMR LYVE1 PLXNB2 DNAJC30 AKR1D1 FCER2 CD86 POLI CDHR5 TBCE ISLR2 ROR1 CHI3L2 HEXIM2 DLK2 ELANE OPCML LOXL3 SERPINB1 SAA4 PTGFRN CHST9 FLRT3 PFKM FETUB HEXIM1 TK2 PLA2R1 MUSK PPA2 GZMK ACAA1 FSTL3 DCTPP1 PREP ADAM23 MAP2K3 GPX7 PGLYRP2 CNPY3 SOSTDC1 TNFRSF6B EFS TIE1 CNTN5 CREG1 CLEC11A SERPINB8 MGAT2 MAPK3 COL15A1 PXDN IDO1 PPIL1 UGDH SLITRK6 ALKBH3 CST5 ENPP5 EDIL3 HMOX1 CD209 LILRB5 CD33 CHIT1 SIGLEC1 SOST FCRL6 ST13 CTSZ AGRP OLFM2 MSMB IL6R ACAT1 ANXA2 ENPP2 ABL2 SARS2 AMBP BID TFF1 MMP19 MATN4 NTRK2 UBE2C LEFTY2 ICOSLG LECT2 ZG16B SERPINA3 PDE5A DBI MAPRE1 RNASE3 PSG4 CD200R1 DTX3L SCGN HTRA1 AGT GSTM1 CCN4 IGFALS POGLUT3 FMOD SMAP1 HEXB NISCH NFKB1 CD48 IGFBP3 TIGIT RRM2B SMOC1 WFDC1 CHGA ISG15 IFNGR1 CREB3L4 CHMP2B DSCAM TNFSF13B VSIR LEPR ACSF2 REXO2 FGFRL1 ITIH1 APP SEMA6B SIRPB1 ITIH2 STX1A JAG1 MGP COL3A1 CA13 GRAP2 SORCS1 G3BP1 PCBD2 DPY30 H6PD APOA1 PECR THG1L IFIT3 IL16 CD300C DAPP1 STAMBPL1 ANKRD27 FABP4 TPI1 GIP HOMER2 COLGALT1 DSG2 SV2A HTN3 C1QC NMRK1 REN TEC SPOCK2 KDR BDNF CLMP HBZ SERPINA12 ST3GAL6 QPCT CTSO CD274 APOB ACYP2 MYOM2 LRRC4C PLA2G2A TG PROK2 BPI GUCA2B RBM17 EIF1AD CLINT1 CX3CL1 WBP2 GFER CHGB QDPR CR1 LHB SPOCK3 VWA1 CFH DCLK1 PMEL SIAE THBS3 PLOD2 UROS ENDOU OMG KIAA2013 NIT2 NT5DC3 GRAMD1C HS3ST3B1 SPINT2 WFDC2 ATF6 ACADSB GXYLT1 PLEK CCDC80 TESC BTD KRT20 KCNAB2 MBL2 B4GALT6 IGFLR1 VWF NAGPA CPM DNAJB4 CFHR5 EGFLAM PLXNC1 DLD BCHE EPB41 IL33R METAP1 PSAP MYBPC1 ICAM4 PARK7 COMP AMIGO2 GDF7 RET NAXE CYB5R2 TP53I3 LGALS8 CRYBB1 RNASE4 MAD1L1 CCL28 HDGF MSMP STIM1 PRSS3 SPP1 CTSH CPLX1 GP1BA SERPINF1 ACAN PLXDC2 BPNT2 OLFM3 IL2RA POFUT1 MVD EVL BMPER RIPK2 FAM171B LIFR MMP16 TXNDC5 TMEM9 NRCAM LRRC4B CNP IL18R1 DOC2B GMPR2 PRDX6 ANGPTL1 ERO1B RAD23B NEGR1 LRP10 BRSK2 DMKN GDI2 RAB6B MFAP4 ACBD7 ENTPD1 MGAT1 ADH5 CD55 AMY2A ART3 PDGFRB BPNT1 FCRLB IFNAR1 GPC5 CST1 IL1RAP MFGE8 ABLIM3 DEF6 MINPP1 OSMR SERPINH1 CD163 PARP1 CPN2 CETN3 ELMO1 PRSS2 XXYLT1 YEATS4 NETO1 CCL19 TNFSF8 LRP11 TLL1 USP15 GOLM1 DNAJC27 CCL8 SEMA4D C1QTNF5 DNAJB11 NLGN1 SEZ6L TF TCN2 CEL DARS1 ARSB DNAJB1 FABP2 NID1 GPT DTD1 SELPLG MCF2L TYRO3 SAA2 INHBA XRCC4 CCNH FGFBP1 AKR1C3 S100A14 SIGLEC12 AK1 IDI2 RAB31 CSF1R MMP2 ST6GALNAC6 PTPRU CERT1 CPA4 AP2A2 CXCL12 RTN4IP1 NT5M DLK1 KRT1 UAP1 GLUL LGMN MTMR6 GZMA TREM2 S100A16 CTSE ISOC1 TIRAP F7 IRAK4 DDC CDH5 FSTL4 C9 EPHA2 IGFBP7 ASL ANGPT2 SELENOW S100A9 CD59 ITLN1 APCDD1 VIM APOH OBP2B PDCD6IP ALCAM CD300A SEMA3G VPS26A PRSS8 ARPC1B NFASC ARSK NPPB LSAMP ACOT13 B4GALT2 ITIH5 SLIT2 TFF3 CCL18 BMP7 STARD5 TREML1 BLVRB AARS1 HSPB1 TAX1BP3 NOTUM ENPP7 CST3 UBE2F CNTN2 PGLYRP1 GLB1 GSN FAM162A DBNL IL22RA2 H1-10 TRDMT1 MAN1A2 RHOC RSPO1 ARB2A BPGM DNER PDCD1LG2 NNMT PTHLH APOC1 DECR2 RAB2B CINP FOXJ2 GZMM TREML2 STC1 REG1B IL2RB ARHGEF25 IL11RA REG1A A2M THBS2 HHIP FGF2 CA12 ERBB3 PSAT1 CCL14 CCL5 SERPINE1 YWHAE GSTA1 TFF2 HINT1 SPINT1 MAPK9 NECTIN2 PDGFD RABEPK ACBD6 TFPI2 PTK7 ATXN3 GORAB APOF DSC2 CFHR2 MFAP2 LAG3 MCEE FH DUSP28 TXNDC15 INPP5B TMEM132C CCL17 FOLR3 GSR CROT LILRB2 IL5RA ASRGL1 VWA2 ARSA MPST GAA HDHD3 HSF1 DYNLL2 RSPO3 GALNT3 PCOLCE2 SELP GALNT16 ECM1 PSMB1 OAF HSPG2 IFNLR1 CNTN1 TTL DDOST FCGR2B DKK1 SRA1 PAICS DTD2 CR2 IL1RN NME2 KLK11 STX8 PMM2 CFD PYY PXYLP1 MDK C3 MRC1 PDE3A MAN1C1 PDK1 BPIFA2 JUND APOL3 GAS1 PRDX3 IL12B CLEC3B HAVCR1 RAB22A SIGLEC14 LGALS4 ACY1 SLPI TAC1 CBL SDSL C4BPA GLO1 TMEM106A SUB1 SCARF1 HAPLN1 AKR1B1 ESAM TGM3 SORD MMP10 GRAP PACSIN3 DKK3 RALB TREM1 LY9 RMDN1 CRAT ITIH4 CRTAM SNAP29 ANXA11 NCAM1 STX7 NCF1 ADH6 ADAMTSL1 INSR TLE5 PPIC GATM PLG OAS1 B3GALT6 CRYGD CXCL11 LGALS3 NLGN2 ADAM22 CCS WFDC5 IGLON5 DNAJC17 PLEKHA7 ACE EPHB2 CD72 RNPEP ACADVL PLA2G12B GM2A TMEM132B KLK13 COL1A1 SHBG GSTM3 CTSF LCN2 CLN5 ARG1 UGT1A6 SH3BGRL2 LILRA6 PRMT3 CMPK1 CNN1 POSTN MOB1A GCLM KIT CNTFR TNFAIP6 GNLY CRTAC1 ENGASE UCMA SCARA5 APMAP ROBO2 MET BOC YWHAB SAT2 CSGALNACT2 CCL16 CCL3L1 TMEM106B NAGLU LILRA2 SRGN C1QTNF9 MMAB CST4 SNCA CYTL1 FER GLCE MTFR1 RSPO4 GREM2 ENO2 PDIA5 FOLR2 ASIP PTPRJ RPS6KA1 GGH FAIM GUK1 PKDCC CXCL6 PSME1 NANS KLK14 CRISP2 DECR1 NQO2 ADAMTS5 TPST1 TIMD4 HAPLN4 LACRT PLCG1 RTP4 NT5C2 IL15RA PRCP HDHD2 SF3B4 B3GNT2 SCIN CHCHD10 CCM2 CLPS IFNL3 ENTPD6 NUDT9 MANSC4 SIGLEC6 TGM2 BPIFB1 PLXNA4 GLTPD2 MMP13 PATE4 CA1 MESD BTC ITPKA MAPK8 CCL21 SCO2 SAR1A GALNT13 EIF2B1 EPHA4 PDGFRL DEFB4A ALOX15B RNASE6 CA6 PCSK2 LAMC2 S100A2 ANXA5 KL PCSK9 SPHK2 XPNPEP1 PROC PLOD3 LYPD3 NTF3 PAK4 FYN CD160 BIN1 SIGLEC7 IL17RD MANEA HSPH1 PELO SCG3 PRXL2A ADH1C PCSK1 SPART WARS1 CRISPLD2 NOG AOC1 HMGCS2 ART4 ADA2 IRF3 PIP AP1G2 GNPNAT1 FIS1 IL27RA ANXA4 CPOX MYOC RBP7 FKBP2 CDKN1B CD5L GLIPR2 AKR1C4 SPINK4 SNUPN NUCB1 DAPK2 TCEA2 LRP4 DPEP1 KLRB1 NPPA EFNA5 HBQ1 ST3GAL1 IGSF8 BCAT2 EFNB2 TSG101 IGLL1 SCUBE3 SEPSECS ALAD SPON1 CTRB2 ITIH3 NME4 BMP1 HADH CTSB ARG2 AZGP1 GNRH2 KLK10 ANXA1 DPT PGLS CAMK2D SBDS FRZB PSMB4 EFNA3 EPHA5 ALDH3A1 RELT MRC2 LRP8 LMAN2 CRYZ GRN ACP1 ACAP2 SERPINA10 DARS2 EREG GFRA1 CBLN1 ADK HPCAL1 A2ML1 ARFIP1 NBL1 PSG7 COLEC11 FAM234B ASPN PIK3CG MAP3K3 RIDA TNFRSF21 CARD9 PKP2 PTN CILP2 FHIT GLRX2 HAVCR2 CBR3 RAD51D IMPA1 CDON LRP12 CST7 HSPA13 CHL1 GNMT MCL1 B3GAT3 CCDC126 GFRAL REG3A MAPK12 EGFR KLK12 PDCD6 LGALS2 GAS6 PRSS1 CPQ CCL4L1 TWF1 GRHPR AP4M1 SH3BGRL3 THYN1 CELA2A HP NTN4 PGLYRP3 LYPLAL1 C1RL TLR3 HRG CLIC5 IFNGR2 SFRP1 SIGLEC9 IL7R UBE2N SHH LUM MAX CPB1 PENK SELL PMM1 NRP1 FKBP1B LY75 MLN CST6 TNFSF12 CXCL9 C1S FCGR3A NDE1 BDH2 MTRF1L SCARF2 CSF2RB PMVK FTCD RGS18 PTPRS RNASE2 ROBO1 TCN1 ARHGAP25 BOLA3 MATN3 CLEC1B ENPP6 PAM PPID KPNA6 PF4 TRIO CA8 ROR2 CDCP1 EBI3 CHAD EPHB4 CMBL NPTX1 PI3 NUDT2 PDE4A TAGLN2 CTSV F11 MAGI2 NDRG3 KNG1 TPSB2 PNKP GCDH ECI2 SFTPB HSP90B1 UBXN2B IFI16 ENG SPINK5 S100A12 NSFL1C PCDH9 SH3GLB2 CHI3L1 FN1 TNFRSF1A ITPA OLR1 EDAR LGALS9 AMY1A CRELD1 MSR1 PKLR QSOX2 SCUBE1 PPT1 FGFR3 C5 CLEC12A SDCBP2 HABP4 LIMA1 PPFIA1 APOBEC3G NOTCH3 IL9 GKN2 IL22 PLXND1 TPST2 FCN3 AKR1A1 MMP9 PSME2 SERPINA11 NELL1 CSRP1 ERN1 LARGE1 SERPINF2 CFHR4 CYRIB ENPEP S100A4 PLCG2 WIF1 IDI1 NTN1 RAB1A LEAP2 APLP2 PLTP GP5 GGPS1 IGSF3 AKR7A3 TLR1 KRT5 QPCTL PPP1R1A RPN1 VAT1 KLKB1 AGFG1 CCL27 MIF CRADD C1orf198 CPB2 PRSS22 SUMO3 SRL NCR1 GBP1 CFHR1 TGM4 MXRA7 KLK8 MASP1 PEBP1 PRPSAP1 PLAU GPCPD1 NAAA TARS1 EPHB6 MARK3 CADM1 DNPH1 RPIA CCL3 CRHBP RCN1 UPP1 ERAP2 P4HB HEBP1 FBLN1 LILRA5 FAS FBLN5 FCRL3 MMP12 SULT2A1 TES GCKR ANGPT1 FUT5 SAA1 TNC FKBP7 PYGL FAM3B MTHFD1 RGMB LGALSL PCNP SPINK1 UROD UBLCP1 ENTPD5 SEC22A ALPG PCSK7 SPINK7 SIRPG SCGB3A1 SH3BP2 NT5C3B TNFSF14 ASF1A RRAS2 DEFB1 PSAPL1 GNPTG APOL1 MX1 SMPD1 IGF2R VWC2 PDLIM4 LANCL1 ATRN MAPK13 MDGA2 ETFA PGM1 FTL PRKCA ADIPOQ GABARAPL2 LGR4 SLAMF6 UNC5C SIRPA FGL1 NSF COL6A2 MMP7 LRPAP1 DTYMK TWSG1 LGALS3BP GMFG RRM1 NOTCH1 ARRB1 CCN5 EGLN1 GUSB POGLUT1 REG4 SERPINA5 NCAN FAHD1 FCGR3B CAMP TNFSF15 NPL HBEGF MGAT4B NQO1 NPTX2 CBR1 ERLEC1 TMEM132A NMT2 UST PUS1 SNX1 METTL24 IGDCC4 MPPED2 PLXNA1 B4GALT1 KLK7 CXCL5 PDCD5 COCH RFK HGD MTHFS RIGI PDXK DNAJB12 VNN2 LRRTM2 ALDH6A1 FCN1 MAP1LC3A CACYBP IGF1R BPHL MAP2K1 TFRC FGG DPEP2 LCN1 FLII SULT1A3 TNFAIP8 POFUT3 MAPKAPK2 COL18A1 NID2 SELE ARF4 BCL10 PRKCSH GLRX NUDT5 C6 SLAMF7 CNTN4 PIANP CST2 RBP4 IGFBP1 SVEP1 S100A6 SNX8 GDF15 SLITRK1 CTSS MDGA1 OLA1 FAP DCXR ADGRG1 IL12RB1 ZYX MIA BOLA1 VTN PSMD9 AS3MT HGFAC PGM2 IL36R CRNN MTHFD2 TNFRSF11B ANG TPP1 RNASE1 RRBP1 CD4 CPXM1 IHH USP8 CXCL1 TAGLN FGR COL10A1 DDT NT5E ALDH2 CCL22 SERPING1 NEO1 PF4V1 HPGDS SFTPD LDHB LCT PRG3 IBSP LRIG3 DEFB104A OLFM1 ADM2 CNTNAP2 ECHS1 TNR GMPR GMDS CARHSP1 SULT1C2 STAT3 OGN IL6ST CCDC134 PC GSTO1 SERPINB4 CHST15 ADAMTSL2 IL1R2 CLEC4G CASS4 SDF2 PHPT1 TPSAB1 RECQL PTGR3 SERPINA1 FGF23 CAT ADH1A IDH1 ANGPTL3 AGRN SMPDL3A PDLIM1 GSTT1 ESM1 B4GALT7 ESD NAPG ACP5 EFEMP1 DUT MST1 TIMP2 CCL11 AGAP2 SIRT3 HAGH MMP8 IVD KYAT3 HPSE CFL2 ADH7 GSTM4 CASP3 COLEC12 SECTM1 CXCL10 DNAJA4 MRE11 VAV1 KIAA1549L FUT3 OXT HSD17B14 TCL1A SEMA4A NT5C SPINT3 SPATA20 STAT6 MANBA ISCU FCRL1 NDST1 TGFBI TMEM132D IGFBP6 PCYOX1 DCTD IRAG1 LAYN THBS4 RARRES2 ACP6 GLRX3 MANF APEX1 DNAJB14 GREM1 COMT ABHD10 IL1R1 FGFR1 NCAM2 NTNG1 PTPN9 NHEJ1 VEGFA APRT SERPINB13 PLEKHA1 GBP2 GPNMB HTATIP2 FGL2 CAPG RAP1GDS1 ADI1 NMB GSTZ1 FLRT2 CBLN4 C7 CD200 RETN ATOX1 COL6A3 TNFRSF17 GPC6 HS6ST1 EHBP1 APOE DKKL1 EPHA1 C1R UNC5D CPNE1

Column: 10519_2025_10233_MOESM1_ESM.xlsx-S9_paternal_effects_pw-Unnamed_1
Genes (1682): IL1R1 KLK7 KIRREL2 LOXL3 ANXA2 RAP1GDS1 NAAA RABEPK PELO MFAP4 COLGALT1 SAT2 HSPH1 IFI16 GGPS1 EPHA2 AARS1 REG1B ARG2 PKLR PGLYRP3 APOH PCSK7 MVD UBASH3B SCARF2 IHH ERLEC1 NAXE SH3BGRL3 AGFG1 SORD SIRT3 SMOC2 KLRB1 EIF2B1 HAVCR2 NUCB1 FGFRL1 S100A16 CLEC4C OBP2B TNFRSF1A NPTX2 GFER SNX1 SIGLEC1 CXCL5 DCTPP1 AGT TSTD1 ITIH3 ACAN LRRTM2 RBM17 MDGA1 RAB6B CCL17 MPST CD33 IL12RB1 SVEP1 TMEM106A COMT PFKM BTC CACYBP ANGPT1 ZYX IL36R CXCL6 LCN1 SCUBE1 NOTCH3 MTMR6 LTF EHBP1 F7 SERPINA1 RGMA RECQL TIMP2 ATOX1 SELL NOG S100A12 MRC1 HTN3 MXRA7 SCARA5 PDLIM1 CPB1 NBL1 CLEC3B PTGR1 NID1 IGSF3 MANF CYRIB TIRAP QSOX2 SCGN IVD SAA1 CLSTN2 PAM FMOD TREM2 DBNL SCG3 PSME2 CRYGD SPINK2 ROR2 FAM3B SOST ANGPTL3 SERPIND1 MMP2 VSIR RSPO3 CERT1 TMEM9 CLMP SPINK1 NMRAL1 MANEA GLUL RSPO4 ARL4D BRSK2 ENO2 SH3BP2 OPCML ST3GAL1 FGF2 OLFM1 HSPG2 KRT20 MLN IFNGR2 ASIP F10 ERN1 CBR1 CHCHD10 KLK11 LCP1 SPON2 HS6ST1 COCH LRRC4C EPHB2 ENG LDHA EGFLAM SERPINB1 METTL24 FGR PDCD5 CNDP1 CPLX2 MCF2L RMDN1 NDST1 GCDH UGT1A6 CRABP2 SRI LY75 CLIC5 TFPI2 SCO2 OLFM3 TAX1BP3 ERBB3 IL1RAP LILRB1 CCL19 CFHR1 SDSL ENPP6 TIMD4 MANSC1 CST5 EPHB6 TIMP3 PZP PTPN9 PEAR1 TPSAB1 ALKBH3 PLXND1 GPX7 TCN1 TCL1A KIAA2013 ALDH1A1 BOC TIMP4 DEFB1 ARSB PROC GNPTG PLXNA1 MMP19 CPXM1 ETFA SAA4 REN IL17RD AK1 CFD TREML1 CA1 FAM171B STC1 AMBP MAPRE1 ARFIP1 PPP1R1A BIN1 MMP10 BOLA3 IGF1R COLEC10 CHI3L2 CTSF DNAJB14 NIT2 NEO1 PLXNB2 FCN1 UXS1 PDK1 VWC2 HHIP ACVRL1 PUS1 LILRB5 BPIFA2 MAN1A2 COL9A1 CHGB DDOST TMEM132D SPINK4 RBP4 ALPG FETUB HK2 CD55 PLCG1 NCAM1 GPC1 ECM1 FAH DKK1 LILRA5 ADGRF5 NAGK GRHPR ST8SIA6 FOXO3 PPA2 SEMA4D FTL IGFLR1 NFU1 LEAP2 APOA5 GZMM FIS1 MSMB DNAJA4 INSL5 PDHX PPCS SV2A ELMO1 SUB1 KREMEN1 MAPRE2 GLRX2 MFAP2 PKDCC ANGPTL1 HBZ MRE11 CLN5 LANCL1 FCER2 SH3BGRL2 MMP12 LRRC32 OMD POGLUT3 IL1RN PGM2 PATE4 NUDT9 CD68 LRP8 IL22RA2 ITGA2 NETO1 LCN2 LEFTY2 TEK CEL TNFAIP6 DPEP1 FCGR2B CBL ALAD CD209 CLINT1 CRELD1 CPLX1 FCRL1 PSMB1 DKKL1 EPHA10 GCLM EFNA5 GNLY PIANP STAT6 EFNB2 CYB5R2 TAPBPL CD163 CRISPLD2 CCL3L1 ACY1 VEGFC MAPK3 GMPR FBP1 LYZ CFH CREB3L4 PTHLH TGM3 ADAMTSL2 BID ASRGL1 SFRP1 SELPLG ST3GAL6 UAP1 YWHAB PXYLP1 UBE2C CD14 NAP1L4 SRA1 KLK3 NECTIN2 CTSV MMP1 FSTL4 RPIA CRP IGFBP5 TMEM106B BCAT2 CTRB1 SHMT1 TRIO GKN2 KRT1 C1S GSN CFHR4 UBXN2B CCL14 NSFL1C SEC22A CCL28 FOLR2 CCL21 SERPINB4 PRKCB MAD1L1 CD86 KIAA1549L NMT1 ERAP2 LGALS2 CD5L PDGFRB ACP6 LILRA2 PACSIN3 SNCA MDGA2 MANBA MST1 SPINK5 TNFSF14 C1QL1 AP4M1 PRSS22 EREG GMFG MMP9 TFF3 UNC5B LRP10 CYTL1 PGLS ALCAM BPNT1 MMP16 CCL22 NRCAM SPP1 FJX1 NTM COL6A2 LILRA6 NPTXR A4GALT GZMA ZFAND1 GNRH2 PRDX6 CTSS IGFBP7 GXYLT1 PLEK ASAH2 RPE CTSB SIGLEC14 PSMD9 PSMB4 EMILIN3 EFS RRBP1 FLRT3 NTN4 ACYP2 USP8 NFKB1 NHEJ1 MGP ADH1A SERPINE1 LECT2 ACAP2 HTATIP2 BPNT2 APRT FBLN5 ABLIM3 CDH5 LGR4 FBP2 COL6A1 IGFBP1 CD36 SERPINA11 CRNN AMY1A VPS26A NOTUM ACADSB THSD1 PRSS2 RFK THG1L APOF PRPSAP1 CD7 GZMK COL3A1 SPOCK3 NPNT C6 DLD B3GNT2 NMB HPGDS CDKN1B CRYBB1 GORAB IL9 APEX1 CNTN4 CCL16 DSC2 KYAT3 LDLRAP1 NME2 BPIFB1 CARD9 S100A14 PIGR CA13 SELENOW DAPP1 GAS1 AGRP MAP2K1 GMPR2 LRP11 PIP PAK4 LYN RELT AS3MT GSTT1 NCAM2 TARS1 SFTPB FASN STIM1 MAGI2 RPS6KA1 PENK CX3CL1 GLCE EIF1AD CLEC11A CCL11 FCGR2A PLCG2 MMP7 TMEM132A NAE1 ARHGAP45 GMDS ACSF2 ELANE MPPED2 GSR GLIPR1 LMAN2 RNASE3 PREP STAT3 FKBP7 DARS1 IL18RAP VEGFA SEMA3G GDF7 CEACAM8 MMAB LGMN GPCPD1 FAM20B NUDT5 PARK7 WFIKKN2 RTP4 CARHSP1 IL17RA ENTPD1 PRSS57 ENPP5 HPCAL1 OSMR CCS SULT1C2 MAPK8 VNN2 CRADD UGDH SERPINA12 ACOT13 CDCP1 INPP5B UROS CA12 IL6R FCGR3B SMPDL3A USP15 SERPINA9 PSG5 C1R OAS1 NTRK2 TGFBR3 EGF IGF2R ESD SLITRK1 CXCL11 CLEC12A MAPKAPK2 DNAJC27 SNUPN HDHD2 ADGRG1 GLO1 FGF23 MYO6 DKK3 HNRNPAB GSTM3 PRMT3 FCRL3 PEBP1 MGAT1 EPHB1 FCRLB TPI1 GAPDH SPATA20 IGDCC4 CD59 IFIT3 GZMB PDXK BMPER ADAM22 RAB1A ACE EPHB4 MDH1 ADAMTS13 FGFBP3 IGLL1 COL18A1 CTRB2 CST1 MET KLK12 TXNDC5 CSGALNACT2 PLA2G2A SELP KCNAB2 ADH6 ADAMTS5 MTFR1 CST2 WFDC1 VIM IL18R1 PLAAT2 SCARF1 SLITRK3 LAG3 PGM1 MGAT4B CCN5 ECH1 CRHBP MFGE8 GPC6 FGFR3 PARVA LPO AIF1L DTD2 PDCD1LG2 FGL1 IFNL3 STX8 PECR SIGLEC12 C3 DDT FOXJ2 TFF2 TFF1 DNAJC17 LRIG3 GATM MCL1 IMPA1 ARF4 GRAMD1C TTL RAB31 RRM2B GCA NPL STARD5 VAT1 MAP2K3 ALDH2 RTN4R TK2 CBLN1 PRSS1 IFNLR1 MTHFSD FRZB SPARCL1 PSG9 CAMK2D LRRTM4 TAC1 CPN2 LYPLAL1 CR2 PARP1 FCGR3A UNC5C AKR1C4 PLA2R1 A2ML1 KNG1 GLB1 IL7R NNMT DNAJB11 FCN3 HSPA13 CPA4 OLR1 QPCTL LACRT CD48 SPON1 CA3 MDK B3GLCT NME4 ADH7 CHI3L1 PTGFRN MAPK9 IL20RA BPHL GLYAT DOC2B ANXA1 THBS4 MAPK12 TES FCRL6 IDI2 DNAJC30 TNR TNFSF8 CDNF B3GNT8 STX1A GPNMB IL16 RCN1 GUCA2B GDI2 COL2A1 TXNL4B BTD NECTIN4 EFNA3 IL15RA IGSF8 FYN DDC UCMA NT5DC3 ISOC1 PDIA5 KPNA6 PDLIM4 CRISP2 GBP2 GSS RAD23B LGALSL SCGB3A1 NAGLU AFM UBE2F MX1 TSG101 WARS1 SCIN RAB21 CST7 SMAD1 DARS2 TREM1 LSAMP ASPH REG3A UBE2N TIGIT ASPN MINPP1 SUMO3 VIT LILRA3 PCSK2 THBS3 CAPG MYBPC1 APP POGLUT1 IL5RA PCDH9 AOC1 LRPAP1 CCL18 PSAPL1 RAB22A CCM2 PSG4 XRCC4 GREM1 IGFBP3 CHIT1 HDGF CXCL10 BST1 RET C1RL APCDD1 PNP GOLM1 RGS18 THYN1 MESD NANS IGFBP6 POLM GFRA1 HSP90B1 MBL2 SYK PROS1 PSG7 ISLR2 NT5E CASS4 AZGP1 POLI ENDOU DNAJB12 HDHD3 FCN2 PRDX3 ISCU APLP2 NFASC CACNA2D3 SERPINB5 CTSO CXCL9 CA6 TNFRSF21 HAPLN1 DEFB4A KLC1 IFNAR1 CETN3 UPP1 C7 CCDC80 TLR1 SPINK7 GNPNAT1 RIDA HGFAC FLT4 ARSK MCEE LRRC4B AKR1C3 HEXIM1 TWSG1 DNER TREML2 LILRB2 CBR3 KRT5 APOC1 GSTA1 SEMA6A TALDO1 HMG20A APOL3 CNTFR DLL1 SPOCK2 RRAS2 KIT GC HS3ST3B1 SARS2 PYY ALDH3A1 RARRES2 RIGI CRTAM LIMA1 PLEKHA7 CXCL16 JUND ATXN3 ITPA VTA1 ANG IL6ST CD300C KLK14 FGL2 B4GALT2 CD200 CTSH FGFR1 MARK3 COMP ENPP7 PMEL FAP DCTD WIF1 PRXL2A ANKRD27 IRF3 RAB2A APOA1 LGALS3 S100A4 BDH2 HIBCH CXCL12 MMP8 CNTNAP2 POR PDGFRA CTSD GCKR B3GAT3 UNC5D WFIKKN1 CHST4 MSR1 FAM3D CA10 GLRX NDRG3 MUSK RBP5 HRG C1QC OLFML3 GALNT16 GPT C1orf56 AKR7A2 ALDOC DNAJB4 NT5C2 OGN NPTX1 CINP RARRES1 MLYCD PRSS3 CD160 NPPB GAA WBP2 ARB2A FABP4 DTX3L ANGPT2 IDH1 SIGLEC9 STAMBPL1 COLEC11 PGP ARHGAP25 DLK1 CNN1 EGLN1 PPIE ESM1 LINGO1 SERPINF2 CLEC1B GGH PLXNA4 ITIH2 SDF2 NMT2 MTHFD2 GP5 BMP7 FCMR MGAT2 RFESD NAPG ACP5 CDHR5 GALNT13 C1QTNF5 LIPN DOK2 ACP1 GP6 MAP3K3 HAVCR1 TRIM3 CMPK1 PDCD6IP GLIPR2 LGALS3BP PLG ART3 ICOSLG CR1 ZG16B GFRA2 SERPING1 RNASE4 SERPINF1 SPINT3 LYPD3 SERPINB13 MOB1A C1QTNF3 ADIPOQ ULK3 EPB41 FAIM SBDS LCT TAGLN2 SIGLEC6 HSD17B14 HOMER2 FHIT EFEMP1 PDGFD RPN1 KLK13 SYT11 TBCE CDH17 SPHK1 A2M PPA1 SORCS1 CAPN2 MYORG CPQ KYNU PTPRU CNRIP1 DUSP28 NRXN3 PDE4A PPT1 PDGFRL VTN FOLH1 UROD CCNH SIRPA TP53I3 JAG1 FABP2 NTF3 PXDN TMEFF1 CELA2A AKR1B1 FAHD1 DTYMK SMOC1 CCL23 PF4 ARG1 SELE PPFIA1 TPSB2 LDHB DSG2 SERPINA4 IL11RA MRC2 OXT RAD51D ADAMTSL1 MUC16 NMRK1 TPST2 HEXB CXCL1 HP ATP1B2 FH CLEC4G MAN2B2 MYOM2 SEPTIN11 CRLF1 CRYZ CHST15 ADA2 ENO3 ACADVL CNTN1 PLOD2 CFHR2 CCL3 HPSE LDHC FOLR3 SEZ6L LGR5 RBP1 SPINK6 KLKB1 ANXA11 IL10RB CREG1 INHBC PCSK1 IL12B APOE GNMT NTRK3 SNAP29 CYB5A OAF YWHAE BMP1 S100A9 ESS2 NPPA ADH4 PRPSAP2 AP1G2 PNKP HTRA1 PCYOX1 ERO1B SLITRK6 BCHE GP1BA PLAT DAPK2 CAT ACAT2 PPIC C1QTNF9 ST6GALNAC6 TRDMT1 DPT RBP7 MAN1C1 PC FAM151A ACBD7 SLAMF6 LMAN2L BPGM CADM1 ADI1 ROBO2 POSTN PCBD1 PROK2 SH3GLB2 IDI1 FBLN1 H1-10 MYOC ADK MSMP LIFR CCL5 NEGR1 ALOX15B CNP EPHA1 SIGLEC7 S100A6 NRP2 PLAU CBLN4 ACBD6 FER MTPAP ANTXR2 PSME1 FTCD CST4 SECTM1 QPCT CNTN2 SEMA3C TMEM132B ROR1 ERAP1 IL22 TNC CHST9 F13B PTGR3 HSPB1 HMOX1 TGM4 CPNE1 CHKB CHRDL2 COL15A1 TPST1 ADH5 TCEA2 ENPP2 FLRT2 CCL8 CD72 SULT2A1 PF4V1 TNFRSF1B REG3G LY9 EPHA5 CA8 IRAK4 METAP1 TEC PLA2G7 COL10A1 PLXDC2 EGFR LGALS8 ADGRE2 CPM INHBB CPZ PTK7 MAX GSTP1 CFHR5 FAM162A NCF1 DTD1 HMBS YEATS4 SFRP4 PPP2R5A ACAA1 CSK TNFRSF11B NOTCH1 NPW CHST11 GAS6 THBS1 REG4 AKR7A3 RNASE2 ARL3 APOL1 CRAT ENPEP SRL PI3 LGALS4 TLR3 ABHD10 FLII GHR TCN2 PRSS8 MFNG TNFRSF17 RSPO1 HINT1 PDCD6 PYGL CCN4 DNPH1 CHMP2B FUT8 ASL SHH ARRB1 G3BP1 ROBO1 SOSTDC1 SPHK2 B4GALT6 LRRC15 XCL2 DEF6 ISG15 CPOX HABP4 APMAP CCL4L1 CCL27 NTNG1 GNPDA1 ABL2 RALB COLEC12 CTSZ PDE5A PLEKHA1 DYNLL2 HADH INSR CDON GABARAPL2 PRG3 TMEM132C AMY2A CHAD PMM2 LRP4 POFUT3 FABP1 VWA1 THBS2 FN1 GFRAL OMG ICAM5 SEMA5A HYAL1 LRP12 C5 DSCAM MTHFD1 NLGN2 CASP3 CD274 SIAE SFTPD NAGPA PCBD2 PLAUR SERPINA5 ANXA4 WFDC5 KL CFI PIP4K2A ASF1A P4HB CD8A HGD PRKCSH ECI1 BCAN APCS ACAT1 TLL1 MASP1 A1BG LAMC2 PTPRJ CST6 DEFB104A VOPP1 PNLIPRP1 BCAM VWA2 PTEN TNFSF12 SHBG CRTAC1 SAA2 FGG CEMIP2 NT5C3B PGLYRP2 CPB2 WFDC2 KDR TINAGL1 HBEGF TWF1 TNFRSF6B DCXR SULT1A3 TNFRSF19 RNPEP GIP LAP3 SERPINH1 CD200R1 APOBEC3G CMBL MMP13 PLOD3 GSTM4 LAYN MAPK13 SIGLEC5 CAMP NT5C TG HGF GDF15 IL2RB TYRO3 CD109 HEXIM2 CD46 MIA GREM2 SDCBP2 ICAM4 PLTP PLA2G12B CLSTN1 PMVK VASN SWAP70 STX7 CHL1 TNFAIP3 LYVE1 NSF PRCP SIRPB1 PCOLCE LBP PTN DLK2 PLXNC1 NLGN1 DECR2 C9 COL28A1 NDE1 ADSS1 PPIL1 NRP1 NQO2 QDPR INHBA TIE1 GBP1 CSRP1 RNASE1 REXO2 ITPKA EDAR MAP1LC3A ECI2 CRIPTO SERPINB8 ITLN1 NCR1 GALNT3 RTN4IP1 FAM20A ACADM SF3B4 TFRC DUT ICAM1 REG1A POFUT1 MATN4 IL2RA C4BPA OLA1 B4GALT7 EVL MPO ADAM23 LHB PRKCA AP2A2 PHPT1 IFNGR1 PCSK9 SLAMF7 TNFSF15 SCUBE3 SLITRK5 ENTPD6 B4GALT1 EPHA4 CILP2 AGRN CD300A LGALS9 VWF TAGLN B3GALT6 NQO1 CST3 PSAT1 NT5C3A IGFALS TESC TNFSF13B S100A2 IRF2 FGFBP1 TGM2 GUK1 ANXA5 EDIL3 RNASET2 UBLCP1 AMIGO2 AKR1A1 CHGA TXNDC15 APOB C1orf198 PPID HAGH BDNF LRIG1 CKMT1A CLPS F11 SEPSECS BCL10 CFL2 SPARC MATN2 HEBP1 F5 SPINT2 ARPC1B CALCOCO2 FAS IL1R2 FSTL3 H6PD PSG3 PKP2 GSTO1 PCNP PTPRS CCDC126 DPEP2 AHSG CHST12 SLIT2 CROT ARHGEF25 RAB2B ITIH1 PGLYRP1 CD4 MIF AKR1D1 SERPINA3 ITIH4 LARGE1 SPINT1 FKBP1B PLD3 IGLON5 MANSC4 GLRX3 VAV1 TGFBI SEMA4A BOLA1 CALCB GPC5 RETN NISCH UGT1A1 GM2A DHX58 AMY2B GSTM1 EBI3 ENTPD5 CA11 UST DBI TF DPY30 KLK8 FKBP2 CSF1R IDO1 ADM2 MTHFS SERPINA10 POMGNT2 NUDT2 IL27RA RRM1 IL17B PCDH10 ADH1C NCAN PAICS CALB2 SEMA6B FAM177A1 SIRPG CNPY3 OLFM2 ATRN CCL15 NTN1 SEMA3E FAM234B AGAP2 DECR1 CYB5D2 CCDC134 NID2 CCL7 FUT3 XPNPEP1 DMKN HBQ1 TLE5 DNAJB1 XXYLT1 HSF1 SMPD1 GUSB RGMB HAPLN4 GRN ALDH6A1 CD58 SAR1A ECHS1 COL1A1 APOA4 SOD3 ART4 PPP1R14A F2 RHOC TXNDC12 RIPK2 LEPR KLK10 ITIH5 ARSA ESAM COL6A3 GLTPD2 GSTZ1 BLVRB MTRF1L TNFAIP8 LUM CSF2RB NT5M NELL1 OXSM GRAP2 HS6ST3 IBSP PMM1 SRGN SPART SLPI BPI ENGASE FUT5 ATF6 PSAP PRSS27 IRAG1 CTSE PIK3CG TPP1 CNTN5 IL33R RNASE6 HMGCS2 DCLK1 PCOLCE2 ST13 KLB
